Paper: PMC9953238
Gene lists read by software from the paper's tables and supplementary files (Rummagene). Names were converted to human gene symbols, whatever the organism studied; row order is not kept.

Column: biomedicines-11-00548.nxml--Primer_Name
Caption: USA and One-Step SYBR Prime Script PLUS RT-PCR kit. Primers used are shown in **Table 1**  RT-PCR primer sequencesSPT1SPT2ELOVL4CERS3DES1GCSGBASMS1SMS2ASMaCDaseINVHRNRLORCNFNSPRR2BTGM1TGM3PPARαPPARβ/δPPARγGAPDH
Genes (15): CERS3, CNFN, DEGS1, ELOVL4, GAPDH, GBA1, HRNR, SGMS1, SGMS2, SMPD1, SPRR2B, SPTLC1, SPTLC2, TGM1, TGM3
